Paper: PMC12789147
Source: Rummagene, which extracts columns of genes from supplementary tables. Genes are given as human symbols even where the study used another organism, and not in the table's order.

Column: 41598_2025_Article_30717.nxml-Table_1-Gene_name
Genes (6): ADORA1, ADORA2A, ADORA2B, ADORA3, GAPDH, MT-CO1
